Paper: PMC11944172
Source: Rummagene, which extracts columns of genes from supplementary tables. Genes are given as human symbols even where the study used another organism, and not in the table's order.

Column: life-15-00445.nxml-Table_1-Genes
Genes (11): TP53, BAX, CASP8, CASP7, FAS, CASP9, ACTB, BCL2, CYCS, FADD, CASP3
